Source: Rummagene, which extracts columns of genes from supplementary tables. Genes are given as human symbols even where the study used another organism, and not in the table's order.

Genes (7): QRICH2 CFAP74 FSIP2 SPACA1 PRSS55 CFAP61 ZPBP
Column: 41467_2024_52705_MOESM11_ESM.xlsx-Figure_S5-Figure_S5f

Paper: PMC11443074
